Paper: PMC5870582
Gene lists read by software from the paper's tables and supplementary files (Rummagene). Names were converted to human gene symbols, whatever the organism studied; row order is not kept.

Column: 41419_2017_51_MOESM9_ESM.docx-0-Gene
Caption: Primer sequences are provided in Supplementary Table **S1**  Supplementary materials
Genes (9): HGF, HPRT1, NANOG, PROM1, SERPINE1, SMAD2, SMAD3, SMAD4, TGFBR1
